Paper: PMC10154768
Gene lists read by software from the paper's tables and supplementary files (Rummagene). Names were converted to human gene symbols, whatever the organism studied; row order is not kept.

Column: 41392_2023_Article_1427.nxml--Class
Caption: 92 drugs are being approved (Table 2). Forty-one candidates are undergoing clinical trials (Table **3**)  Candidate drugs under developmentMel-1A-RGABBR15-HT-6CB-Radenosine receptors5-HT-4DRD2ADRA1A/MGLUR5CMKBR2GPR12S1PR1MGLUR2CHRM1NK3RTAAR15-HT-2A5-HT-1AMOR-1SPR5-HT5-HT-7
Genes (91): ADGRL3, AGTR1, AGTR2, APLNR, AVPR2, C5AR1, CCKAR, CCKBR, CCR1, CCR2, CCR5, CCR6, CCR7, CCR9, CNR1, CNR2, CRHR1, CRHR2, CXCR2, DRD1, DRD2, DRD3, DRD4, EDNRB, FFAR1, FPR1, FPR2, FZD5, FZD7, GABBR2, GALR1, GALR2, GCGR, GHRHR, GHSR, GIPR, GLP1R, GLP2R, GNRHR, GPBAR1, GPR139, GPR183, GPR52, GPR88, GRM1, GRM2, GRM3, GRM4, GRM5, GRM7, HCRTR1, HCRTR2, HRH1, HTR1A, HTR1B, HTR1D, HTR1E, HTR1F, HTR2A, HTR2B, HTR2C, LPAR1, LTB4R, MC4R, MRGPRX2, MRGPRX4, MTNR1A, MTNR1B, NPY1R, NPY2R, NTSR1, OPRD1, OPRK1, OPRL1, OPRM1, P2RY1, P2RY12, PLEKHM1, PTAFR, PTGDR2, PTGER2, PTGER3, PTGER4, S1PR1, S1PR2, S1PR3, S1PR5, SCTR, SSR2, TACR1, TBXA2R

Column: 41392_2023_Article_1427.nxml--GPCRs
Genes (18): ADORA2A, ADRA1A, ADRA1B, ADRA2A, ADRA2B, ADRB1, CHRM1, CNR1, DRD1, DRD2, DRD3, DRD4, GABBR2, HRH1, OPRK1, S1PR1, S1PR5, TAAR1

Column: 41392_2023_Article_1427.nxml--Targets_protein_short_names
Genes (13): ADRA1A, CCR2, CHRM1, CNR1, DRD2, GABBR1, GPR12, GRM2, GRM5, S1PR1, SPR, TAAR1, TACR3
